Gene lists read by software from the paper's tables and supplementary files (Rummagene). Names were converted to human gene symbols, whatever the organism studied; row order is not kept.

Genes (5): DNMT1 DNMT3A DNMT3B GAPDH MBD2
Column: KEPI_20_2523690.nxml-Table_1-Gene

Paper: PMC12203852
